Paper: PMC12220607
Gene lists read by software from the paper's tables and supplementary files (Rummagene). Names were converted to human gene symbols, whatever the organism studied; row order is not kept.

Column: 13062_2025_Article_663.nxml-Table_1-Genes
Genes (10): BCL2, MRPL12, H4C6, COX5B, EZH2, PDGFRA, GAPDH, TIMM8B, HNRNPA1, FBN1
